Gene lists read by software from the paper's tables and supplementary files (Rummagene). Names were converted to human gene symbols, whatever the organism studied; row order is not kept.

Genes (19): THBS1, PGLYRP2, CD14, PLG, PPBP, BCHE, CLU, B2M, FCGBP, PROC, LCP1, SERPIND1, ECM1, KLKB1, ACTB, FN1, SERPINC1, PF4, FCN2
Column: 42003_2024_Article_6370.nxml-Table_2-Protein_symbol

Genes (108): PROC, PIGR, APOC4, VTN, GPLD1, SERPING1, F11, ECM1, LBP, C4BPB, FGB, FGG, B2M, SERPINA1, APOC1, FCGR3A, TF, CDH5, APCS, F12, PLTP, LRG1, C9, SAA1, CD44, ORM1, SERPINA5, BTD, LUM, BCHE, SERPINC1, SELENOP, APOC3, GC, CPN2, AFM, TTR, SERPINA4, SERPINA3, MAN1A1, SERPINA10, RBP4, APOA4, GPX3, LYVE1, ITIH1, APOF, SERPINA7, VWF, LCP1, ADIPOQ, F10, CP, AMBP, APOB, APOA2, CRP, ALB, MASP1, APOE, F13A1, APOA1, LDHB, LAMP2, HGFAC, JCHAIN, F5, ITIH4, PROZ, THBS1, C5, ITIH2, ITIH3, TLN1, PON1, FGA, CPN1, CLEC3B, SERPIND1, KNG1, IGFALS, CFHR1, CFI, CLU, C1S, APOM, PF4, HP, PGLYRP2, FCGBP, PLG, A2M, AGT, GSN, AZGP1, FN1, HBB, C4B, CD5L, ORM2, AHSG, KLKB1, ATRN, PPBP, HRG, C2, F13B, FCN2
Column: 42003_2024_6370_MOESM4_ESM.txt--MISC-Virus

Genes (74): PROCR, VWF, LYVE1, PON1, GC, HPX, HGFAC, APOE, C1QB, FCGR3A, APOM, CD44, CD5L, RBP4, F2, ACTB, ALB, PIGR, SERPINA1, PF4, IGFALS, PLTP, APOC1, FCGBP, MAN1A1, GSN, KLKB1, GPLD1, B2M, ITIH4, TLN1, AHSG, CRP, F13A1, KNG1, APOH, HRG, ANPEP, ATRN, F9, C2, APOA1, BTD, PLG, ITIH1, AMBP, BCHE, THBS1, PZP, CFH, APOA2, PPBP, ITIH3, SERPIND1, TTR, SERPINA4, SELENOP, SHBG, SERPING1, CPN2, TF, ITIH2, AFM, SAA4, PGLYRP2, PROC, SERPINA3, ORM1, ECM1, ORM2, LCP1, LRG1, FN1, F13B
Column: 42003_2024_6370_MOESM4_ESM.txt--MISC-Bacteria

Genes (109): LRG1, FCGBP, HRG, C2, F11, ATRN, CFB, MAN1A1, LYZ, FGA, LUM, ORM2, CLEC3B, F5, APOA4, TLN1, KNG1, CLU, FCGR3A, APOA1, SERPINA3, C4B, CP, THBS1, FGG, PLG, AGT, PGLYRP2, PROC, ITIH3, AFM, SELENOP, TTR, C4BPB, PIGR, BTD, C5, CD5L, SERPINA4, HGFAC, LBP, KLKB1, APOA2, IGFALS, LDHB, GSN, CFI, A2M, AZGP1, ITIH4, F13B, F13A1, APOE, CRP, APCS, BCHE, PON1, GC, C1QB, F12, LCP1, FN1, C3, APOM, TF, CD44, F10, SERPIND1, APOB, B2M, LAMP2, SERPING1, ECM1, GPLD1, C1S, C9, ALB, PROZ, CPN2, CAMP, C4A, SERPINA10, SAA4, SERPINA5, HPX, CFH, VWF, SAA1, AMBP, AHSG, MASP1, SERPINA1, PPBP, SERPINC1, PLTP, LYVE1, APOC1, PF4, F9, ITIH1, APOH, APOF, ORM1, GALE, FGB, HP, ITIH2, CDH5, RBP4
Column: 42003_2024_6370_MOESM4_ESM.txt--MISC-Kawasaki

Genes (105): BTD, SERPINC1, APOC1, HBB, LYZ, CLU, APOA2, ATRN, SAA4, APOH, AFM, CD14, FN1, LRG1, PF4, GC, ORM2, BCHE, LYVE1, SAA1, ORM1, LAMP2, ECM1, MASP1, ITIH1, LUM, PLG, PON1, CLEC3B, SERPING1, THBS1, SHBG, FGA, ACTB, PPBP, SERPINA5, AGT, C1S, SERPINA10, HP, SERPINA1, LBP, C1QB, F12, CFI, TTR, CD5L, RBP4, GPX3, ITIH4, APOE, IGFALS, FGG, HPX, APOF, PIGR, APCS, FCN2, HBA1, PROZ, AHSG, PROC, C2, APOA4, FCGBP, B2M, AMBP, CP, F10, HGFAC, ALB, MAN1A1, KNG1, VWF, LCP1, C4B, ITIH3, KLKB1, TF, APOA1, CRP, ADIPOQ, FCGR3A, C4BPB, APOM, CPN2, SERPIND1, F13A1, SERPINA3, C9, FGB, SERPINA4, SERPINA7, F13B, PLTP, CD44, HRG, APOC3, F11, PGLYRP2, ITIH2, TLN1, GPLD1, GSN, SELENOP
Column: 42003_2024_6370_MOESM4_ESM.txt--MISC-febrilecontrols

Paper: PMC11153518
